Paper: PMC8099609
Gene lists read by software from the paper's tables and supplementary files (Rummagene). Names were converted to human gene symbols, whatever the organism studied; row order is not kept.

Column: mmc2.xlsx-Table_S6-Table_S6_Differentially_expressed_RBPs_in_cancer
Caption: in 18 human cancers from the The Cancer Genome Atlas (TCGA) cohort (Figure 1A; **Table S1**)  Document 2. Tables S1–S10
Genes (1949): NOL12, RPS2, URB1, RPS26, DDX25, ZCRB1, SAMSN1, RBM12, RECQL, SPCS2, WDR77, TGM2, LARP1B, ERCC3, ATXN1L, C2CD5, CALR, SOX2, LUC7L2, SNIP1, PNLDC1, BYSL, MRPL39, PATL2, PSMD4, UTP11, LAMA2, EPRS1, DDX27, TSEN34, VAPA, XPO5, MRPS23, NUDT5, ABCE1, BHMT, EZH2, CSTF2, HMGB3, RPP25L, HNRNPU, WAC, C1D, MAGEE1, WDR25, TAGLN, LARP7, DUT, APOBEC3D, RPL30, MRPL14, POLL, CCT4, LARP4B, UTP18, HDLBP, EIF2D, MRPL21, BRIX1, ANXA11, SUPT5H, RPL36A, OCIAD1, C14orf93, TEX10, MEX3D, MEX3C, YWHAH, ELAVL2, PCBP1, EDF1, ZC3H11A, PTDSS1, RBM14, CHMP4B, PRPF4, RNF214, TUBA3D, MRPS21, LGALS9, ZC3H7B, ACO1, PDHA1, UBE2N, CELF5, NUMA1, POLR2H, EDC4, PABPN1, PSMC1, DIAPH1, GEMIN7, USB1, SNRPF, ZMAT3, A1CF, SPTBN1, TBCA, MRPL45, EIF2A, FXR1, ANP32B, THOC2, RPL18, SAFB, PFKM, PLEC, DES, ELAVL3, OBSL1, LSM2, RRBP1, DDB1, LGALS3, NOP53, MRPL43, RAB2B, TAX1BP1, DRG1, TPR, PHF5A, DROSHA, PTRH2, ETFB, PEF1, RAVER1, HTATSF1, TCEA1, INTS6, TTF2, CLK4, HNRNPD, SEC61B, MRTO4, KCTD12, SNRPG, U2SURP, RPL36, SLC25A11, EIF2B3, PRKDC, HSPE1, CPEB3, NUDT21, DST, NOC3L, RBM5, HSPA5, ACADM, TSEN15, PABPC1, SCFD1, RPS12, SRPK3, EXOSC5, NOC2L, STAT3, SLBP, LSM1, STAU1, HMGCS2, ACIN1, DLD, MPHOSPH6, CYC1, MRPL32, MTO1, CRKL, PHAX, ACLY, TRA2B, NME1, LONP1, CNOT7, MYH9, MED6, RBM18, DDX6, UCHL5, RBM22, TRNAU1AP, PARK7, CELF6, ATP5F1C, RO60, IREB2, CCDC9B, EIF5A2, TCP1, AHNAK, TRDMT1, FASN, NSUN2, PABPC1L2B, CYB5B, GTPBP4, HELQ, CCT6A, APEH, SRRM3, PPP5C, NOLC1, IFIH1, SEC31A, ACO2, PKP2, MARCKS, WDR33, CTNNA1, ANXA6, RAB11A, UBE2D1, COA6, RPS7, DHX57, NEDD4, GTF2E2, PPID, THG1L, ZC3H18, GPATCH1, PRPF31, RPS14, PARG, KHSRP, SRP54, RPS10, SEC23IP, MEPCE, ZCCHC24, CPSF3, ZCCHC9, CPNE3, EFHD2, GIGYF2, NIFK, PTCD1, VASP, USP24, H1-5, PELP1, RPL9, STAU2, RBM33, TFB1M, PPIG, HSP90B1, SLC25A3, PPIE, TFB2M, RBM24, PRPF38B, MRPS24, MFAP1, CNOT2, TRMT6, CSNK1A1, RBM28, GAR1, MAGED1, ILF3, RPL11, PUSL1, SRSF11, RTN4, TFIP11, NUCLEOLIN, CCDC43, MATR3, SRSF7, EIF4G3, DYNC1LI1, DDX54, ZCCHC8, CAST, CPSF6, SRP19, THUMPD3, TRIM28, APOBEC2, AGO4, SECISBP2L, ERH, CNBP, PGRMC2, C1orf35, PAPOLG, DEK, LDB3, LIN28B, AICDA, NPM3, PPIB, NDRG2, PIWIL4, GPATCH4, MAP4, SYNE1, PRPF18, UPF3A, ESF1, PUS3, DHX8, CHD2, PKN2, RRP15, CENATAC, CPEB1, RPLP2, TKT, SECISBP2, PFKP, DXO, AARS1, PPIA, SUCLG1, SARS2, WDR83, TRIM71, MRM3, KRT8, POLR2G, VIRMA, LUC7L, CPSF4, SUB1, YWHAG, CADM1, RPP25, VPS4B, MRPS6, POLR2B, BCAS2, CHCHD3, RECQL4, BRD2, PGK1, PDCD11, HECA, TNRC6C, TRIM56, OXCT1, FKBP4, RBM19, TNRC6A, THOC6, STXBP1, APOBEC3C, DDX5, SLC25A5, PTCD3, IBTK, TUT7, GRN, UTP4, PABPC4L, PWP1, MOV10L1, GPKOW, WT1, MTIF2, TPT1, FNDC3B, THOC3, NOM1, ZNF622, GEMIN5, RBM8A, TXNL4B, ZNF326, RPP21, PPARGC1B, GRB2, TRUB1, GEMIN4, PPP1R9B, GTF2F2, RPN1, NOL6, MCAT, CSTF3, HNRNPA1L2, PUS10, CSE1L, THOC1, EIF1B, ERI3, SELENOH, PLEKHA7, CSNK2A1, SPTLC2, LSM14A, RPL32, KEAP1, PRPF6, GLUD2, RPS27A, NAA38, SFSWAP, DYNC1H1, PDIA4, MPHOSPH10, FNDC3A, SNRNP27, EIF3L, NSUN3, PARP12, PAIP1, RSRC1, TARDBP, RFTN1, PATL1, RPS3, ADARB2, DDX3X, RPS4Y1, HNRNPM, HENMT1, ESRP2, NOL10, TFRC, DHX32, AQR, SF3B1, WDR3, TUBB, SYNCRIP, STRBP, ZNF239, LDHA, SEC61A1, MARF1, KIF1B, LIN7C, KHDC4, HSPA1L, FLNA, SSBP1, SRP72, MRPS17, KIF1C, LARP6, LARP4, NDUFV3, RBM45, TDRD12, FKBP2, EARS2, SND1, ARMCX2, BZW1, ILF2, SYF2, DDX50, U2AF1L4, POLR1G, ROCK2, NVL, ACTA2, PDCD7, MTERF1, XRN2, LSM6, H1-10, DHX38, DDX59, CELF2, SAMHD1, PTCD2, GPATCH8, FMR1, KMT2C, MYBPC3, FBLL1, PNKP, RPL23, RBM42, CELF3, MRPL12, TOP1, HNRNPC, RPL10A, ATXN2, AKAP1, TACO1, DAZAP1, SLIRP, EIF1, DDX51, EZR, GDI2, NUFIP1, USP5, LAS1L, TLR7, TBL3, RNPEP, CMSS1, CDK12, UTP20, PIN4, VPS52, DKC1, TFAM, TYW5, MAZ, RBMX2, CHD3, RARS1, NOMO3, EMC1, POLR1F, RAN, PKM, NAP1L1, RPL19, EXOSC6, ZSWIM8, ECI1, UTP15, ZC3H13, EIF4E2, MRPL37, SRSF6, CLASP2, U2AF1, ZC3H14, ATP5F1B, LASP1, TRIM32, NANOS1, DNM2, LTA4H, EMD, FAM50A, DARS2, YARS2, FAM133B, PDCD4, ETFA, OAS3, GTF2F1, FARSA, ANXA7, ANKRD17, MYADM, GLRX3, SF3B4, MTHFSD, LYAR, PSPC1, PIWIL1, TPPP3, MTDH, TRUB2, DIS3L, NUCKS1, PPIL2, TCF20, RPS19, MKRN1, RPUSD4, SMN1, PPIL1, HDGF, EIF4A1, POLRMT, NR0B1, CTNNBL1, ZBTB11, GTF2H4, RBFOX2, MRPS35, GEMIN8, EED, EIF4H, RBM27, ARPC1B, UNC45B, SYNJ2, DHX33, ZNF277, BAZ2A, TDRD1, ALDH2, SCAF1, OAS1, TST, MKRN2, ZNF106, PRPF40A, DIS3L2, RPL14, ERGIC1, KRT18, CWC27, CALD1, H4C8, POU5F1, SYNPO2, TOE1, CSNK2A2, RPL41, CSTF2T, MRPS16, SCYL1, SUPT6H, HELZ, HBP1, MTPAP, AHNAK2, PEG10, APOBEC3B, METTL16, YTHDF3, ENDOU, NOP16, DDX39A, DDX21, GPATCH2, RECQL5, ZC3H7A, UBE2O, EXOSC9, NDRG4, MAP4K5, DDX60L, VDAC1, DYNC1LI2, RPL37A, SRP9, TES, HNRNPAB, GNL2, CTIF, NCBP1, MRPS7, ARL6IP4, TSN, CLASRP, HNRNPH3, DDX19A, ZNF638, NPM1, CFAP20, IGF2BP2, RPS5, C2orf15, MRPL28, NOL9, DSP, FHL1, HERC5, PRDX4, KARS1, PRDX1, RAMAC, SPATS2L, P4HB, XRCC5, PRRC2C, TLR3, NOL4, ALDH18A1, PRPF39, RAVER2, MAPRE1, SNRNP200, KRI1, DLX2, ZFP36, RPL7, CCDC124, HP1BP3, ANKHD1-EIF4EBP3, RPL13, CCT3, SDHA, DTD1, PDCD6IP, SNTB2, TIA1, TMPO, CRIP2, CGGBP1, APEX1, RPS20, SLC3A2, RPSA, PDIA6, PQBP1, SNRPA1, CFAP65, SF3A3, PPWD1, TEX2, PNO1, RPL7L1, UBAP2L, COX4I1, SETD1A, QKI, HLTF, POLR3E, GTPBP10, GPATCH3, RPL38, SMG1, SON, CAVIN1, CCAR1, DDX60, THUMPD1, CHCHD1, PRR3, CCAR2, IFIT1, APOBEC3G, OAS2, ZNF768, RPUSD1, MRPL2, RPL12, NSUN5, REPIN1, HK2, YWHAE, RANBP2, RBM14-RBM4, SF3A1, POLR2A, CAPRIN2, WDR46, ATP5PB, GRSF1, CLTC, PCDH20, BCDIN3D, DNTTIP2, MIF4GD, FASTKD2, SNW1, YY1, HMG20B, RBFOX1, RPL27A, CTNND1, HNRNPUL1, EIF4A2, PURA, ANXA2, SAFB2, APTX, NUDT16, RPS3A, TNRC6B, TUBB4B, NOL11, MSN, HNRNPA0, RPS6KA3, RBMS3, IDH1, TSLIG3A, IGHMBP2, PRPF8, CAPRIN1, CSRP2, TRPT1, TARBP2, SORBS2, DDX17, FBRSL1, MRPL23, HARS2, PPFIBP1, SUMO1, NFXL1, UFL1, EIF5, ZNHIT6, CNN3, DIS3, RPF1, ABCF2, ERN1, HMGB1, TSR1, SRSF2, HUWE1, MRPL18, NGRN, MCM3, RBM12B, HNRNPF, SSBP3, BCCIP, SNTB1, APOBEC3F, BST2, ATP13A1, CCDC137, FDPS, MRPL42, DHX29, SYNE2, C4BPA, NAT10, IVNS1ABP, RACK1, RPGR, AIMP1, MTREX, RPP14, EIF3I, ZNF138, UBAP2, UTP23, PCF11, NEIL3, KPNA2, EEF2, NLRP11, SRPK1, FDXACB1, EIF5B, STRAP, EEF1A1, FASTKD3, UPF3B, DDX42, RTF1, CLASP1, ANKHD1, PTPN1, TSLIG2, MACO1, POLR2J, RPS6, ZFC3H1, MFGE8, ERMP1, ENDOV, TDRD9, DCP1B, NGDN, BUD23, ADD1, HNRNPH1, THOC5, UTP14A, LGTN, DND1, MRPS9, EIF3A, PUM1, CNOT8, PNISR, SERBP1, SPAG7, STXBP5, DNAJC2, PPIL4, RAP1GAP2, GCFC2, LRRC47, XPO1, GTSF1, RNASET2, IMMT, PTRH1, UTP25, CORO1A, CAVIN2, GEMIN2, ZNF74, BCLAF3, ZNF593, HSD17B10, H2AX, UBR5, ATP6V0A1, KIF14, SCAF8, ZNF346, ISG20, ADARB1, WBP4, YWHAQ, RNPC3, THRA, VCP, NCBP2, RPL22L1, ADK, LSM10, ZC3HAV1, RP9, TRNT1, IWS1, DYNC1I2, EIF4ENIF1, EEFSEC, RBM4, RUVBL1, ALDOA, SUMO2, SRPRA, SNRPC, LENG8, MRPL15, HYOU1, WRN, MYL4, SAMD4A, PARP1, RPL26, WRAP53, CIRSR, RSL1D1, TUBA1B, CLNS1A, METTL3, SRSF10, PURB, ZNF579, CBX4, MEX3B, FASTK, DHX15, PLRG1, ERAL1, FASTKD5, SRP14, ERI1, AHCYL2, SSRP1, RPS23, PAN2, POLR2F, MSI1, HMGN5, DHX9, GANAB, NOP10, RTCB, PPIF, AGFG1, RPL29, ARFGEF1, ELOA, RSL24D1, GIGYF1, HSPA8, XAB2, FSCN1, DNM1, AMMECR1, SUGP1, CKAP5, NKAP, TEP1, NUDT4, LSM7, DDX56, EEF1D, WDR36, DDX11, EXOSC1, ZHX2, IMP3, MRPS27, CSDC2, EIF3CL, EIF3J, MRPS31, DBR1, AKAP17A, HNRNPH2, APOBEC4, DCPS, LRPPRC, RDM1, PHLDB1, CDK9, PCBP2, NAA15, ATP1A1, HNRNPK, TENT5A, CHTOP, RRP8, SMG7, RPL23A, USO1, IPO5, MYBBP1A, CYCS, USP39, COXFA4, C1orf52, HFM1, NACA2, MACROH2A2, RPP30, SEC22B, RPS24, MEX3A, PPIC, SETD1B, PAPOLA, NFX1, LDHB, PEBP1, CDC42EP4, UBE2L3, UBFD1, SPAG9, TPI1, HNRNPA1, RBFOX3, GSPT2, EWSR1, DICER1, FLNB, HOXB6, MRPL27, SRRM1, BAG3, SF1, PACSIN2, BUD13, CRNKL1, CPEB4, TRIM39, VRK2, CPSF2, PIWIL2, SARNP, DDX24, YWHAB, DDX10, RPL18A, PPP2R1A, RBM17, FASTKD1, DAZL, TXNL4A, RNF213, PTMS, TJP1, MEF2C, DHFR2, BIN1, MYLK, PABPC1L2A, HEATR6, ATXN2L, USP49, HSP90AA1, BRCA1, ELAC2, PHF6, POP1, EIF4G2, MOGS, EIF4G1, JAKMIP1, MACF1, EMG1, TDRD3, CLK3, FUS, EIF3H, RPS4X, NOSIP, ASCC3, EEF1G, MRPL19, BLVRB, PTBP2, YBX3, NSUN6, ZFP36L2, PTBP3, RPL15, RPS15, GOLGB1, BUD31, DDX23, DHX34, MRPL22, RPL37, ARCN1, DCAF13, RBMS2, APOBEC1, DNMT1, CKAP4, ZNF598, PPRC1, CNP, UTP14C, ZCCHC7, MAP1B, STIP1, JMJD6, SLU7, MSI2, IFI16, NOL3, JUN, HSPG2, MARS2, MRPS18C, EIF1AX, ALKBH5, PRPF38A, CTSD, YTHDF2, CDC40, TNPO3, NMT1, RALY, PPP4R2, HEXIM2, LSM3, TARBP1, THOC7, IMPDH2, SNRNP35, FCF1, RPL10, GPBP1, NOP14, NCOA5, NCEH1, SNRPN, LSM11, IMPDH1, PRMT5, TYMS, KIAA0232, SCNM1, MRPS10, ZFP36L1, TERT, REXO4, UTP3, RPUSD2, PRMT7, AP2M1, DDX46, CNOT6, R3HDM1, PPP1R10, NCOR2, AKAP8L, ACTN4, USP9X, LARP1, RPL35A, NBPF10, DDX41, YTHDF1, BTF3, ATP5MF, MTERF4, EDC3, BICC1, ALDH6A1, EIF4A3, HSPD1, HNRNPL, TDRD5, SCAF4, EIF2S2, RBPMS2, PPP1CC, BCLAF1, SNRPB, SNRPB2, ZNF385B, SCAPER, TSFM, PSIP1, GTSF1L, AKAP8, MRPS28, EIF5A, SUGP2, ALG13, MRPL20, GAS2, DDX20, UTP6, CDKN2AIP, MRPL1, MRPL41, MOV10, MRPL10, VDAC3, NKRF, RPS8, FAU, LSG1, DHX30, RC3H2, PDAP1, TUT4, TCOF1, TDRD10, EYA1, POLR2L, EIF4B, S100A4, DDX18, MAP4K4, RPL28, ANG, DMGDH, R3HDM2, SNRNP70, DZIP3, DHX36, EIF2AK2, FYTTD1, RPS17, FANCM, SNRPA, EIF3B, ACADL, BAG6, PRPF40B, FAM120A, SURF2, SF3B6, ARHGEF28, NMD3, SMG6, TENT4B, MYH10, CPSF1, MRPL11, RBMXL1, SKIC2, DIDO1, AFF2, CHLSN, OBSCN, RPS11, MRPS14, DCN, RAE1, MBD2, SDC4, TRMT11, NIP7, HSPA9, SART3, SF3B5, SRRT, SNUPN, YRDC, POLQ, SF3A2, TMED10, PINX1, RPL34, RBM43, RPS28, ZC3H10, MRPL9, C11orf58, FADS2, CASC3, EXOSC10, ESS2, CSNK2B, TARS1, SEC63, N4BP2, SNRPD1, ASS1, TNS1, HMGB2, TMSB4X, SCP2, MRPS15, GSPT1, IGF2BP3, MRPL3, RNASEH1, LUC7L3, RRP36, TOP3B, ABT1, COL14A1, GOLPH3L, NUP42, RBM25, CCT2, SF3B2, RRP12, PICALM, DUSP14, LRRC59, NSRP1, TIAL1, DCP2, TOP2A, NOP2, CELF4, CACTIN, RBM23, L1TD1, MRPS26, MRPS5, WDR75, CBX8, CLK1, CTNNB1, GCN1, PPP1R8, FASTKD4, DDX31, BOP1, ECH1, POP7, CWC25, PARN, FAM32A, RRP1, CTU1, GPI, EIF2S1, TNPO2, TLR8, RCAN3, DUS2, TXN, ZNFX1, RBM15, UNK, CBX7, UNKL, TLR9, NAF1, TRMT1, CTU2, SUPV3L1, DLG1, MRPL44, PDLIM3, MRPL16, PUM2, PSTK, UBC, RPL7A, TLN1, OTUD4, TRMT10C, ZYX, DUSP11, TTC14, CDV3, SBDS, CCDC12, AEN, PRPF19, SMARCE1, YTHDC1, RADX, LMF2, KHDRBS2, TSLIG3B, TIMM50, NOP56, NOL8, ALYREF, NUDT16L1, SNRPD2, RBM3, TRMU, ZCCHC17, HMGN2, MRPS12, RPS19BP1, CDK11A, ARHGEF12, SLC4A1AP, ZC3H8, NCBP3, IHH, TDRKH, TRIP6, NOMO1, IFIT2, KHDC1, DPYSL2, NUDT7, NUP155, CCDC9, RRS1, RPS27, OGDH, CCDC47, RANBP10, SLC25A4, MRPL40, HELZ2, PNPT1, DNAJC21, CPSF7, NOL7, FLYWCH2, POLR2K, YBX2, SMN2, TMEM214, KRR1, PYM1, HSPA1A, NQO1, EIF3G, TASOR, POLR2I, TSNAX, CSTB, RPS13, PURG, U2AF2, VDAC2, HEXIM1, PES1, PCNP, BARD1, PRMT1, PRRC2B, H1-0, RPL21, RPL8, DHX35, LGALS1, CCDC86, VIM, MDN1, METAP2, XIRP1, NXF3, PSMA1, CISD2, FRG1, CLK2, PTBP1, IK, SRRM2, C12orf43, ZNF207, ISY1, USP10, BMS1, SART1, ITGB1, CNN1, UNC50, ADAR, MAT1A, UBA1, PUM3, ZFR, EXOSC2, TRIM2, RBM41, SRSF4, MYOM1, PABPC4, RBM47, TDRD6, PABPC5, CSRP1, ESRP1, RCC2, RPL24, APOBEC3A, MYO5A, GFM1, CPEB2, TUT1, CIRBP, RRP9, RSRC2, CWC15, ZRANB2, CSDE1, LSM14B, DHX16, ACTB, PHGDH, GNL3L, HDAC2, WBP11, ATXN1, HECTD1, SUMO4, SRBD1, RPS9, DDX1, CSNK1E, PUS7, KDM2B, SLTM, RNASEL, RDX, MAGOH, SMNDC1, MACROH2A1, CCDC59, NAP1L4, NSA2, NOVA2, ANP32A, DNAJC9, PAK1IP1, FAM120C, PCBP4, CNOT4, PYCR2, MRPL4, PRKRIP1, POP4, AMN, ATP5F1A, SRP68, IMP4, SNRNP48, HNRNPA3, SCG3, RPS18, SNRPE, SNRNP25, NUDC, RPL5, CPT2, ZNF385A, PPIL3, EBNA1BP2, MAGOHB, LLPH, RC3H1, SNCA, RBM7, RPS25, MRPL54, SLC16A3, RBMX, NOVA1, IPO7, G3BP1, PYGB, MRM1, RIMS1, TRMT2A, KYAT3, GNE, LRRFIP1, PYGM, SPATS2, DDX28, DECR1, PRPF3, VSIG8, HIBADH, HSPA1B, RCC1L, SRPK2, MAP2K6, HADHB, MAK16, RPL4, METTL1, OLA1, KHDRBS1, STK31, GATM, ZMAT5, SRSF12, EFTUD2, CDK13, RIGI, UBE2M, VWA5A, FARS2, ZC3H4, TBL2, RBBP6, RPS15A, ST13, EXOSC7, PNN, SLFN11, ARF1, TRIP12, ARHGEF1, CDC5L, LSM5, CHERP, XRCC6, SUPT16H, DDX19B, MARK2, RBM39, ISG20L2, CBX6, HNRNPA2B1, FXR2, RPL3, AARS2, DGCR8, NONO, PPHLN1, OASL, H3-3A, YWHAZ, SURF6, USP36, MRPS2, RPLP1, EIF4E, DNAJA1, UHMK1, SREK1, SEPSECS, CLTB, MIF, RPL22, URB2, RPL6, ZNF706, RIDA, ZCCHC3, CARS1, H1-4, RRAGC, BSG, PFN1, GNL3, DARS1, ENO1, CDK11B, ALKBH8, FKBP15, YBX1, ENOX1, SRSF5, SYNPO, NUFIP2, CXXC5, RNASEH2A, NSUN4, SRSF9, HNRNPDL, NELFE, SHH, RBM10, TGS1, COPA, GPS1, ENOX2, SAP18, H1-3, UBTF, WDR43, RARS2, FTSJ3, RBM26, RNMT, METTL14, PABPC3, ELAPOR1, ARF5, NUP35, POLDIP3, RRP1B, POLR2C, DDX39B, NOP58, UPF1, RBMS1, HMGA1, CDKN2A, EIF3C, IDH2, MECP2, ZGPAT, PPIH, POLR2D, KPNB1, TRIM21, AATF, HABP4, S100A16, RPL17, NSFL1C, MDH2, RTCA, EIF3D, SDAD1, PA2G4, PDK3, THRAP3, CYB5R3, SAMD4B, NANOS3, TSEN2, SLC4A2, RHEB, PUF60, RPL27, RPL35, SNRNP40, C1QBP, HSP90AB1, TAF15, TSEN54, FBL, NASP, ZC3H15, DDX55, FUBP1, ELAVL4, ANKZF1, ACTN1, PUS7L, CANX, SSR1, ADAD2, HEATR1, PRKRA, UPF2, NFIB, RTRAF, ZRSR2, FSAF1, ATIC, MAP3K20, GPHN, ELAVL1, MAT2A, CD2BP2, GEMIN6, SYNJ1, YTHDC2, CNOT1, CNDP2, PRP4K, KHDRBS3, NUDT1, ABCF1, GTF2I, IGF2BP1, XRN1, RBM11, RRP7A, SF3B3, POLR2E, UBE2I, TRA2A, DDX47, PDIA3, MYO18A, SEC62, MRPS30, SNCG, TMED9, GRWD1, GTF3A, NXF1, CSTF1, BZW2, EXOSC4, API5, DDX43, RPL39, PPAN, HNRNPR, TCF25, ETF1, KIN, SSB, FKBP3, RBM20, EEF1A2, RBM44, HLA-A, YJU2, CRYAB, RPUSD3, RPS16, RPF2, DNAJC17, RBM38, PCSK9, TPD52L2, EXOSC3, DNAJC8, RBM48, TRIM25, NSUN7, LRP1, RPL31, APOBEC3H, GOT2, WTAP, DAZ1, RBM15B, THUMPD2, NT5DC2, TDRD7, DNAJC1, MBNL1, AGO2, CELF1, FUBP3, PWP2, SQSTM1, YLPM1, NUSAP1, LMNA, WDHD1, FLNC, TRMT10A, IRAG1, SNU13, RPL13A, RPA1, TAGLN2, SPOUT1, PHB2, XPOT, CHGA, TWF2, ZBP1, BLM, DDX3Y, DDX49, VARS1, FAM193A, PRKCSH, SMC1A, EXD2, NDC80, CS, SMOC1, RPLP0, TCERG1, RBM34, HADHA, SNRPD3, TUFM, C19orf47, GTPBP1, TNPO1, IDH3A, POLR1E, MBNL3, C11orf68, CISD1, DUS3L, NHP2, ASCC1, RAD51AP1, BOLL, RNF17, RPN2, IFIT5, RPS27L, HSPB1, SRFBP1, PCDHGA9, MRPS11, ATP2A2, BAG4, MCM7, PUS1, SPTAN1, EIF3E, YARS1, PRRC2A, MANF, DFFB, CCNT1, NOMO2, MRPL13, ADAT1, SERPINH1, RBPMS, RNPS1, WDR6, G3BP2, DAP3, H1-2, RBM6, GUF1, EPPK1, AGO3, PSMA6, SRRM4, RALYL, CEBPZ, HNRNPUL2, SPEN, NOC4L, DDX52, RPS21, MYEF2, PPP2CA, CWC22, PRDX2, GPX4, PCBP3, PPARGC1A, MBNL2, KTN1, RBM46, NOB1, ZMAT2, SPI1, LBR, MKI67, ATP1B1, ABCB7, TMA7, TTC3, SFPQ, CLP1, LSM4, PABPC1L, TPPP, FIP1L1, TRAP1, RAB7A, ACAA2, MCTS1, GRB7, PHB1, RBM4B, FARSB, DHX58

Column: mmc2.xlsx-Table_S8-Table_S8_Activated_RBPs_in_cancer
Caption: in 18 human cancers from the The Cancer Genome Atlas (TCGA) cohort (Figure 1A; **Table S1**)  Document 2. Tables S1–S10
Genes (209): TSFM, PPIA, IGF2BP2, CRYAB, KIF14, GNL2, BUD31, CTU1, FLNA, NUDT1, PUS1, NPM3, HOXB6, POLR2H, SLC3A2, BRCA1, CDKN2A, ENO1, PDIA4, HSP90B1, TRMT1, ATXN2L, TUBB, PUSL1, LAMA2, BYSL, SNRPB, POP1, SLC16A3, METTL1, ARF5, VARS1, EMG1, PPAN, PA2G4, RPUSD1, WDHD1, XPO5, DNMT1, APEX1, RPL8, CLK2, GTPBP4, LSM7, RPL22L1, GPI, CPSF1, ZNF598, PTBP1, NUDT16, ZNF385B, PTRH2, GAR1, TRMT6, NOP56, DARS2, RCC2, SNRPD2, RECQL4, PSMA1, WDR46, KPNA2, DDX49, DNAJC2, ARPC1B, LSM4, TGS1, CCT6A, TRIM28, SNRPG, DDX54, HMGB3, NUP155, TCOF1, IFIT2, RP9, HMGA1, APOBEC3B, CALR, LGALS3, CLNS1A, FSAF1, RAD51AP1, NUDT5, NOP2, ANG, YWHAG, SCNM1, MYBBP1A, POLR2F, IGF2BP3, CCT2, MAZ, LSM14B, RPS15, C1orf35, DDX55, EIF3B, MCM3, TYMS, SERPINH1, RRP9, PTCD1, CCDC124, RALY, CPSF3, SNRNP40, PABPC1L, SF3A2, PPIH, MOV10, ACLY, SNRPD1, RPP21, NEIL3, PDIA3, SEC61A1, BLM, UBE2M, NOP58, CPSF4, KHDC4, NOP16, GLRX3, TBL2, WDR75, TAGLN2, KRI1, MEX3D, RNASEH2A, NHP2, MRPL9, UBE2I, RRS1, MRTO4, H2AX, PRDX1, CCDC86, HSPE1, POLR1G, PRKRIP1, GRB7, FAM50A, DAP3, PUS7, EZH2, NME1, PABPC1, DCAF13, PDAP1, NUSAP1, ATIC, PPIL1, DDX56, DAZAP1, ATP13A1, RPL36A, AEN, NSUN5, THOC6, NDC80, TSEN54, ACADM, CSNK2B, MRPS2, NONO, MKI67, RBM19, POLQ, DHX34, EXOSC5, FLNC, MEX3A, NOMO1, GNL3, UBE2O, MCM7, LSM2, CCDC137, PSMD4, DCN, LAS1L, RPL28, RNPS1, CALD1, ILF2, RAVER1, SLC25A4, CCT3, REXO4, NOC4L, SNRPA, NCBP2, POP7, NUP42, TFB2M, PNKP, SNRPA1, PRPF3, WRAP53, TFRC, RUVBL1, SYNPO, VWA5A, NAA38, EEF1A2, TOP2A, FASTKD4, DDX11

Column: mmc2.xlsx-Table_S9-Table_S9_Repressive_RBPs_in_cancer
Caption: in 18 human cancers from the The Cancer Genome Atlas (TCGA) cohort (Figure 1A; **Table S1**)  Document 2. Tables S1–S10
Genes (91): LSM14B, TFB2M, SYNPO2, EEF1A2, SYNE1, PYGM, CAVIN2, ACTA2, ZNF385B, NUDT16, CRYAB, FLNC, DCN, TRMT6, LDB3, UBE2O, IRAG1, ZCCHC24, IFIT2, GTPBP4, CELF2, CALR, CPEB4, GLRX3, TFRC, TGS1, HSP90B1, CPEB3, IGF2BP2, ANG, DNMT1, MEX3A, SORBS2, DES, XPO5, ACADM, DARS2, LGALS3, MEF2C, ACLY, WDHD1, KIAA0232, YWHAG, TYMS, COL14A1, RAD51AP1, OXCT1, DMGDH, IGF2BP3, FLNA, MYBBP1A, CCT2, CNN1, OAS3, MYOM1, KPNA2, PCDH20, CSRP1, HOXB6, TRIM2, RBM24, ALDH6A1, ATIC, CPEB2, DNAJC2, FHL1, SNRNP40, NCBP2, ILF2, WDR75, PDIA3, HSPE1, SECISBP2L, VWA5A, ATP13A1, SCAPER, ARPC1B, SLC25A4, ALDH2, PPIL1, PUS7, POP1, SYNPO, ISG20L2, NDRG2, LAMA2, TNS1, RPL22L1, PDIA4, PPARGC1A, CALD1
